Gene lists read by software from the paper's tables and supplementary files (Rummagene). Names were converted to human gene symbols, whatever the organism studied; row order is not kept.

Genes (40): ACTA2, CADM1, CALD1, CD59, CDH11, COL5A2, COL8A2, CXCL12, DAB2, DCN, DKK1, EDIL3, FAP, FAS, FBLN1, FUCA1, GADD45B, GLIPR1, GPX7, ID2, ITGB5, LGALS1, LOX, LOXL1, MAGEE1, MYL9, NID2, PCOLCE2, PMEPA1, POSTN, SERPINE2, SERPINH1, TAGLN, TNFRSF11B, TNFRSF12A, TPM1, TPM4, VCAM1, VEGFA, WNT5A
Column: JIR2022-1377565.nxml--EMT_genes
Caption: multivariate cox regression model. In accordance with the expression and coefficient of candidate genes (**Table 3**)  Multivariate cox regression models of prognostic EMT-derived genes in the TARGET cohortRPS9RPS23EIF4A1RPL12RPL36RPL37ARPL34EEF1B2RPS8RPS28RPL10RPS24RPL35ARPL11RPL21RPS27ARPS12RPL13A

Genes (18): EEF1B2, EIF4A1, RPL10, RPL11, RPL12, RPL13A, RPL21, RPL34, RPL35A, RPL36, RPL37A, RPS12, RPS23, RPS24, RPS27A, RPS28, RPS8, RPS9
Column: JIR2022-1377565.nxml--Genes

Paper: PMC9274235
